Gene lists read by software from the paper's tables and supplementary files (Rummagene). Names were converted to human gene symbols, whatever the organism studied; row order is not kept.

Genes (8): ASS1, IL1B, ASL, IL6, ARG1, ARG2, TNF, IL17A
Column: fimmu-15-1400574.nxml-Table_1-Primer

Paper: PMC11338849
